Paper: PMC5316884 (part 3 of 3)
Gene lists read by software from the paper's tables and supplementary files (Rummagene). Names were converted to human gene symbols, whatever the organism studied; row order is not kept.

Column: ncomms14433-s6.xlsx-Table_S5C-Unnamed_1
Caption: Supplementary Data 5miRNA expression cohort: Clinical and molecular features of 32 miRNA samples (5a). Atypical vs benign differentially expressed miRNAs. Chromosomal coordinates are hg19. (5b). mRNAs that are significantly negatively correlated with chr14q32 cluster miRNAs (5c). GO term enrichment for mRNAs that are significantly negatively correlated with chr14q32 cluster miRNAs (5d)
Genes (85): ESRRG, PDE4D, HAS2, FGB, SNRPB, EIF5B, ING3, GAB1, PTPRE, PCDH7, ACTR1A, SNRPD1, IRX3, SCD, TMTC4, HAX1, PCDH9, DDX3X, RAB6A, CHST9, PSME3, ATP5F1B, ZNF207, HLCS, KLHL24, TRAPPC8, TMEM132B, CACNB2, CALM2, FOXN2, TMEM108, BLCAP, FAM131B, CBL, BOLL, ARK2N, ZNF503, C1orf21, SSB, TMTC2, CRELD1, RADIL, TMT1A, ILK, RB1CC1, PALM2AKAP2, VCF1, SRSF1, SKP1, ZNFX1, BCL2L1, C18orf32, SNCB, RASA1, HIPK1, BCL11B, LAMP3, EIF4E, GLIS3, NSD2, DUSP6, GLCCI1, PDPK1, HDAC9, ATP8B1, CSF2RA, VSX1, KPNA2, GOLGA8B, DDX3Y, EPHA7, ZNF655, MKRN3, PHLPP2, NLGN4X, AQR, PRDM5, ABCE1, KCNK1, NAALADL2, VIP, ATP2B2, RASAL2, ACVR2B, SAXO6

Column: ncomms14433-s4.xlsx-Table_S3C-Significantly_deleted_genes_in_Atypical_NF2_samples
Caption: Supplementary Data 3Genotyping cohort: Sample information for 208 genotyping samples (3a). Table for assesing relative risk for chromosomal events and atypia (3b). Significantly deleted CNV events associated with atypical NF2 samples (3c)
Genes (62): PRF1, PTEN, TRIM33, SFPQ, RSPO3, TLX1, GOLGA5, RET, GATA3, SETBP1, FGFR2, HMGA1, SDHB, FAS, CCNB1IP1, ESR1, VTI1A, SPEN, HSP90AA1, MLLT10, DICER1, KLF6, EZR, SMAD2, KAT6B, NIN, RPL22, MYB, MPL, TAL1, PTPRK, ECT2L, NT5C2, ARID1B, THRAP3, AFDN, BCL2, CAMTA1, RAD51B, STIL, MTOR, BCL10, ROS1, GPHN, TENT5C, PRDM1, CEP43, PRDM16, BCL11B, MUTYH, CCDC6, TNFRSF14, ATP1A1, HIF1A, JAK1, NRAS, KIF5B, BMPR1A, NOTCH2, NKX2-1, MAX, CDKN2C

Column: ncomms14433-s5.xlsx-Table_S4D-Yellow_highlighted_genes_top_25_genes_based_on_FDR_ranking_are_used_in_histological_grade_prediction_algorithm
Caption: Supplementary Data 4mRNA gene expression cohort: Sample information for 138 gene expression samples (4a). GO Term and Pathway enrichment of atypical gene expression signature (4b-c). Gene expression signatures associated with atypical samples (4d)
Genes (359): DIAPH3, PRAMEF17, HELLS, ASXL2, UBE3C, COMMD4, C6orf118, PRPF38B, PRRC2C, TIMP2, HUWE1, ALG13, TRPT1, PURA, AKR1C2, TEX19, ROMO1, MTCH2, NUDT6, GPR107, EPHA4, HOXB3, NLRP11, HJURP, FANCB, IFIH1, CCDC66, SLC4A5, HTR3D, KPNA6, CDCA5, ESRRG, KIR2DL2, PSENEN, MRPS15, MRPS7, KNTC1, OR7A10, GAS2L3, LRRIQ1, CDCA3, PCDHGC3, SPA17, IFT22, HOXD4, MPRIP, HYCC1, MFSD6, H3C4, TIMM8B, NFAT5, ZNRF2, GNGT1, CCNA2, WASHC2C, ADSL, BAG5, ATG3, NCAPG, MMP24, CENPF, RPAP2, CCNB1, XCR1, KCNIP2, NPY1R, NAAA, FIBP, OR5H15, PRG2, SRPK2, PDSS1, BCAS4, RPL32, CKAP2L, TMEM185A, TCP11, TIRAP, KRTAP21-1, PDCD6IP, PAFAH1B3, FLT3, PRSS48, MYRIP, ANKRD31, SDHA, KIF24, CD1E, KIR2DS2, TLE5, OSR2, EXOC7, PYY, ACTBL2, IL23A, TEN1, KIF14, ATN1, SV2B, PIF1, GAB2, CDC20, ATP1B1, PSMB3, EPHA8, KIDINS220, SLC26A2, MYD88, XKR8, TESMIN, POLA2, CFAP299, MTIF3, RASAL2, CYP4F22, MRPL27, SHBG, ANKRD10, SLC26A5, LRRFIP2, HOXC4, PPP1R12C, RAG1, SHISA5, ESYT2, CRNN, FNDC1, UBE2C, PTPRK, OXT, BICRAL, WWP1, PSPC1, HYDIN, ONECUT2, ASMTL, UBE2S, RAB5A, OTOR, ABTB1, ERCC6L, DEFB107B, TRAF3IP2, RIPPLY3, ZAP70, TXNIP, POLQ, CCDC28B, ORC6, ZNF92, RPS3A, DDA1, MND1, AURKB, TRIM56, FOLR1, DSTYK, DGCR6L, OR8U1, TAP2, ZNF654, SDC2, AURKA, FXN, VPS33A, CLK2, ETS2, SNX25, BCL2, MRPL11, ATP2B3, E2F2, PTTG1, ABI2, ARNT, USP32, STOX1, CD93, TRIP13, C7orf57, TASL, ABLIM1, CLDN16, CLVS1, ARL17B, KIFC1, ETV1, NDST3, SUN1, TMEM43, TNFSF13, FERMT1, TPX2, KCTD1, GLUL, ATP2B4, ADORA1, LAMA3, KRTAP11-1, TTK, SSBP4, RD3, MYH9, OR2AT4, CDK1, TPR, STARD4, ARHGAP17, WASF2, AK4, RDM1, AGTPBP1, KLC1, MEIG1, NUF2, CAMK4, VRK3, IFNA7, RTN4, CDH24, FBN2, RET, SARS2, MAGEL2, MRC2, DRC7, RHOU, FILIP1L, ZNF735, OSCP1, YWHAE, AHNAK, CLEC2D, SHMT2, STIL, TMEM191B, RPS4Y2, CKAP2, RANBP1, ABCB6, TAGLN, SYCE3, DDX39A, TADA3, KLHL28, PLEC, ZNF589, CEP55, BIRC5, DLGAP5, CEP44, CCNB2, EZH2, PDLIM7, MBNL1, ASPM, TTLL8, NPHP4, SMC6, BTN3A2, TLE1, PTPN12, NDC80, GDAP1, MEOX1, IFNL2, NAA20, TRIM71, BRCA1, NOL12, CENPA, SMG1, EME1, HJV, ZNF511, USF2, RHOB, C20orf173, DHX9, PRCD, NBPF11, MTF1, SPANXB1, ASF1B, MANEAL, ACSM1, RASSF10, POLR3G, NHLRC3, SULT1A4, MCM8, BLCAP, DTYMK, GABRB3, RANBP10, RPN2, FYCO1, TSC22D3, OIP5, FAM168B, HS6ST3, DEAF1, ATP1A1, CARD16, MYG1, RERE, PRSS21, NRG3, INO80D, OR2T11, KRTAP10-1, SCN9A, AKT2, EPHB4, HEATR5B, C9orf78, TACC1, MRE11, CNOT10, RHBDD1, POC1A, RNF222, CNIH2, LRRC40, BCO1, ZC3H11A, TMEM223, KIF15, BCLAF1, BACH2, TROAP, FUBP3, CALHM2, APOBEC3A, PRELP, HDGFL2, TXNDC11, NPHP3, RPS4Y1, LY6H, SNRPD1, MOS, ARSD, DYNLT3, NXF2, SPAG5, CMC2, MGLL, NEK2, FOXM1, SPOPL, TMEM204, CSAG1, ZNF471, NUSAP1, NET1, ZBED2, CENPM, LHX3

Column: ncomms14433-s11.xlsx-Table_S10B_-_AtypicalvsBenign-Color_code
Caption: Supplementary Data 10H3K27ac ChIP-seq: Clinical and molecular features of 15 H3K27ac ChIP-seq samples (10a). Genes that have concordant super enhancer and expression activity (10b)
Genes (33): KCNS2, KANK1, PTPRC, PAG1, PLXNA4, KIF16B, TNC, ZBTB7C, ARVCF, PLEKHH2, CUX1, SUCLA2, ZIC1, FGD5, ABCC9, EPHA2, KCNH5, TNS1, ADAMTS2, ADGRL2, EPB41L4A, CREB3L1, LDLRAD3, LMO4, VEPH1, IL1RAP, PTHLH, PSD3, PANK3, KCNJ8, TIMP3, CPLANE2, PCARE
